Paper: PMC12869252 (part 4 of 12)
Gene lists read by software from the paper's tables and supplementary files (Rummagene). Names were converted to human gene symbols, whatever the organism studied; row order is not kept.

Column: mmc1.xlsx-ST8-Unnamed_269
Genes (47): MET MILR1 FLT3LG PADI2 PDRG1 MANF PARD3 ICAM5 SNX2 TGFB2 WASF1 SOX2 IL32 CNTN2 EHBP1 STAU1 BRD3 TOR1AIP1 NAP1L4 FGF20 RGS10 CXCL3 HPCAL1 LYN LBP LRRN1 RANBP1 PLEKHO1 LRTM2 FKBP1B CORO6 MMP9 STAT5B ARL13B ANKRD54 GBP4 CEP290 BST1 CAPS DNAJC6 HPSE PLCB2 IL10RA LAG3 TPSAB1 MDGA1 FKBP5

Column: mmc1.xlsx-ST8-Unnamed_270
Genes (48): PHACTR2 RWDD1 FCGR3B FKBP7 IL10RA S100A3 BCR HIP1 CDHR1 CHAD PNMA2 PSTPIP2 CEP170 CXCL9 CYB5A MYL1 TACC3 PRR4 BANK1 CD3E STAU1 CRYZL1 SKAP1 LYAR PGA4 TLR1 ACTN2 IL34 CEND1 KIF22 MET KLHL41 PLXDC1 CALCOCO1 NFKB2 MMP9 SH3BP1 TEX101 MANEAL SUSD4 SCN2A CD33 MMP3 MNDA FKBP5 RILP NMI IL7R

Column: mmc1.xlsx-ST8-Unnamed_271
Genes (45): FKBP7 PAIP2B KRT14 MGMT TBC1D5 DTD1 MVK SMARCA2 CPXM1 KIF22 TPPP3 MANEAL PAK4 SPRY2 ALDH5A1 CCS NBN AMN GALNT3 HBEGF DLL4 NEK7 ARHGAP25 VEGFC REEP4 MAP3K5 TRIM58 SNX2 UXS1 MRPL46 CLSTN1 PTTG1 DKK1 CORO6 MAPKAPK2 FOXO1 WIF1 NRGN DNM1 AGR2 BRD3 NFU1 HPSE RILPL2 BIN2

Column: mmc1.xlsx-ST8-Unnamed_272
Genes (45): SPRED2 BMP4 CXCL1 RRAS FLI1 AOC3 FEN1 SLC27A4 CGN GTPBP2 LAT SCGN PARD3 IL34 MRI1 SNCA PDLIM7 MANSC4 COMMD9 TRIM21 DOC2B CXCL13 CALCOCO1 CEACAM5 EHD3 BOC TDRKH FKBP1B CYB5A RALB BRSK2 ECHDC3 NGF OPHN1 SATB1 SPRY2 ST3GAL1 KAZALD1 CSRP3 PER3 FUCA1 CLSTN2 KITLG RILP CRYGD

Column: mmc1.xlsx-ST8-Unnamed_273
Genes (46): LILRB5 SSH3 LMNB1 STAT5B MMP1 DOK2 EPHX2 GRK5 NEK7 FOXO3 LY75 APOBR FGF2 KIR2DL3 CYB5A EHBP1 ARL13B ITGA6 BACH1 TNC PNMA2 MYBPC1 CARHSP1 ITGA11 STX3 FKBP1B WIF1 MAPT PACS2 NEDD9 SKAP2 MTHFSD SNX2 C1QTNF6 SH2B3 RAD51 KLK4 IGHMBP2 HEBP1 AOC3 ICAM2 KRT19 MEP1A AKT2 KRT5 GALNT3

Column: mmc1.xlsx-ST8-Unnamed_274
Genes (46): CNTN2 AIF1L ST3GAL1 FOXO3 ACRBP BACH1 LYN SLC39A14 SOX2 PDLIM5 LTB STK4 TACC3 LILRA6 NEK7 FXYD5 STK24 APPL2 CA2 OMD MGMT CRYM RBKS HCLS1 CYB5A RBP1 ZNF174 MMP9 CEP170 GYS1 MYOM3 LHPP MANF LAT CA3 CEACAM5 SEMA4D FEN1 PRSS53 MYO6 SERPINB9 ARHGAP25 PTTG1 NFE2 DOK1 SUOX

Column: mmc1.xlsx-ST8-Unnamed_275
Genes (46): CASP9 CYB5R2 SPRED2 PF4 AMOT CDKN2D ALMS1 LTB MDGA1 REEP4 HIP1 IQGAP2 DOK1 SIT1 CORO6 SORD BRD3 CEP290 GRK5 FABP2 CASP3 RRM2 NUDT15 AIF1 KRT19 DGKZ CSF2RA AKAP12 CNPY4 SV2A CEP170 HSBP1 ELAVL4 CRNN NFATC1 PRTFDC1 FABP1 RBPMS2 VNN2 PRC1 MGMT MNDA PALLD MYOM1 TAB2 MET

Column: mmc1.xlsx-ST8-Unnamed_276
Genes (46): SAMD9L GCG NBN ST3GAL1 PRC1 RSPO1 CCAR2 ICA1 SSH3 PDCD6 PAK4 ARID4B APOA1 AFAP1 IL22RA1 CHAC2 MAPK13 HMCN2 FABP6 CEBPA CALCOCO1 NTRK3 CORO6 ANXA3 RNF43 FRMD4B RRAS CCS PDE5A PPM1A PF4 MGMT AKT3 IL10RA AMOT LILRA6 DDA1 IL7R C7 CRTAM CXCL14 MAPT NUB1 CDK1 TEF CLIP2

Column: mmc1.xlsx-ST8-Unnamed_277
Genes (45): CLEC7A RABEPK STXBP1 STX5 MANEAL NFATC1 ITGA11 TGFB2 MVK KLK15 CGN MRI1 BIRC2 C2CD2L RAB33A SLAMF7 DNAJC21 DLL4 DNAJB8 GBP2 PCDH12 LSM1 CPB1 FMNL1 CARHSP1 KRT19 BCL2 PDLIM5 CEACAM5 SERPINH1 COL5A1 FKBP14 TST NMI VCAN PLXNA4 C1GALT1C1 DAB2 FGD3 CXCL1 RRAS PRC1 MTSS1 IRAK4 GRIK2

Column: mmc1.xlsx-ST8-Unnamed_278
Genes (43): NAGA LHPP TRIM26 SNX2 RBPMS AKT2 CRNN STX5 PRUNE2 EPB41L5 LYN HSD17B3 DOK1 OMD CD33 RASSF2 RRAS HPCAL1 NDST1 FKBP1B DNAJB6 NRGN IL1B PRRT3 PYY LRTM2 HEBP1 KRT14 DGCR6 FOSB DRG2 PECR ANKMY2 MYCBP2 GALNT7 IL17RA BRSK2 AKR1B10 CCND2 VAMP8 TRIM25 VSIG10 RBKS

Column: mmc1.xlsx-ST8-Unnamed_279
Genes (46): CHRDL2 TRIM5 SELP VNN2 CA2 CPVL PNMA2 MET PPP2R5A KLHL41 PLXNB3 NAGK CD2AP TK1 BGLAP GALNT2 BST1 CNST FRMD4B PLA2G4A NEXN MKI67 NGFR FUT8 OPHN1 FAM13A MYOM2 AKT2 STAU1 PDRG1 CDKN2D GBP4 RGS10 IL20RB SLAMF1 GBA1 FKBP5 EFNB2 REEP4 CCL13 TEF RBPMS2 HPCAL1 TSHB ELAVL4 FOXO3

Column: mmc1.xlsx-ST8-Unnamed_280
Genes (48): MFAP3L FES VASH1 SSH3 MST1 CD33 GOT1 NT5C3A CD84 IL1B TCN1 SFTPA2 ANXA3 COL24A1 NTF3 SH3BP1 SLC27A4 USP8 AKAP12 RILP LBP CYB5A PTTG1 AIF1L PFDN2 CLIC5 CXCL17 FZD8 SH2B3 PRTFDC1 DBNL HIP1 STX1B MGMT FKBP5 BMP4 BCR CEBPA HPCAL1 KIF22 IL10 RILPL2 IL25 ITPR1 CA2 GRIK2 PSTPIP2 CCL8

Column: mmc1.xlsx-ST8-Unnamed_281
Genes (49): PDGFB IDS ADAMTSL5 PRTFDC1 NEXN CHRDL2 CCND2 ENTPD5 PRC1 ARHGEF12 NPTN ALDH2 SSH3 PPP2R5A MGMT SPRED2 SMPD3 KRT5 KRT19 TLR2 GZMB CASP3 ARID4B FOXO1 NEK7 SERPINB1 PRKD2 TLR4 FADD DLG4 KIF22 ANXA4 STK24 PSMD9 EIF4EBP1 CTF1 PAFAH2 UXS1 NFATC3 IDUA BCR NPTXR PARD3 SMARCA2 RBP1 SAMD9L CD8A CXCL14 CXCL9

Column: mmc1.xlsx-ST8-Unnamed_282
Genes (48): CLIP2 DNMBP CEP290 FCRL2 HBEGF TMEM106A RANBP1 LHPP AKR1B10 CNPY2 DBNL HEBP1 MYL3 TRAF2 MAPT MGLL KEL TRAF3 RRAS VTA1 SPINK8 PPP1R14A GALNT2 FXN NUDT15 MAPK13 CASP10 METAP1D HPGDS ACTN2 ADAMTS8 ARL13B FGR PARD3 CAPS TNXB STAT5B EDIL3 SGSH NOTCH3 PRTFDC1 RIGI WFDC1 GBP2 PRC1 DCTN6 STK24 LAT2

Column: mmc1.xlsx-ST8-Unnamed_283
Genes (48): VNN2 SLAMF7 RRM2B CEP290 ST3GAL1 TACC3 CNPY2 NGFR KAZN ADAMTS8 BGLAP MAPT RRAS ARSB MTSS1 METAP1D FOXO1 SELP ANXA11 RNF5 ITPR1 S100A14 AMN DOC2B FMNL1 FKBP5 LIF ADAMTSL5 MYOM1 CRNN BACH1 STX5 NEDD4L STAT5B ALDH5A1 IL10RA AOC3 ADH4 IGHMBP2 OSBPL2 CEND1 DOK2 UNG CXCL10 SIRPA PCDH12 WAS PDLIM5

Column: mmc1.xlsx-ST8-Unnamed_284
Genes (46): PDLIM5 EHBP1 CD8A FGF2 FGD3 FLT3LG FCRL5 TEF MAPT AKT2 CD3E CPQ OPLAH TACC3 EFNB2 ANGPT2 ACOT13 GRK5 NCF2 PRKD2 DTD1 KIF22 RBPMS DOK1 PSMG3 NAGA NGFR GNLY PSRC1 RBKS SRPK2 CRYZL1 GSTA1 LAT2 SV2A SIRT2 BRD3 CEBPA SNCA IL10RA FES NID2 DFFA CEP85 ASRGL1 VCAM1

Column: mmc1.xlsx-ST8-Unnamed_285
Genes (49): CDKN2D TAB2 FUCA1 CGN HPCAL1 LMNB1 GPHA2 PFKFB2 TNC PNMA1 MAP3K5 CD84 IL15 DAB2 MANEAL CHI3L1 OSBPL2 AK1 TLR3 TMOD4 CPB1 PLA2G4A DNM1 IL7R INSL5 KRT8 KRT18 TDRKH ATG4A EXTL1 ARL13B LEO1 RBPMS HPGDS CUZD1 S100A14 PARD3 CA2 HCLS1 PDZD2 LILRA6 BRD3 PDLIM5 MANF ANKRD54 PLCB2 SAMD9L TGFB2 FZD8

Column: mmc1.xlsx-ST8-Unnamed_286
Genes (49): MMP9 PARD3 SLITRK6 REEP4 STAT5B CLIC5 LTA4H MNDA CALCOCO1 SMAD3 SH2D1A ANGPT1 SNX2 BRD3 ALDH5A1 FKBP1B STXBP1 S100A3 RABGAP1L CPPED1 PRR4 PPP2R5A COL24A1 RAB2B TPPP3 TSPAN8 PADI2 AFAP1 AARSD1 CEP170 COL28A1 IFIT3 ITGAL SUSD2 ARL13B CCND2 GBP1 RBPMS GMPR TYMP CA2 SFTPA2 IL1A PTGR1 VSTM2L PTK7 RAB27B MTDH EHD3

Column: mmc1.xlsx-ST8-Unnamed_287
Genes (49): CCDC134 NUDT2 MICALL2 SLMAP CCS CYB5A AHSA1 STAT5B PRR4 MILR1 TACSTD2 CDKN2D CORO1A CASP7 MYOM3 SMPD3 GNE FKBP5 TACC3 ANGPT1 IL2RG TIE1 AKR1B10 VCAN IDUA FOXO3 DKK1 COL5A1 OSM EPHX2 TRIM21 RAB44 GNLY PRKAB1 BACH1 SKAP1 VSIG10L PRTFDC1 NEB CALCOCO1 VASH1 GBP2 CXCL14 TLR4 TJAP1 CD2AP IL1B CORO6 DNM1

Column: mmc1.xlsx-ST8-Unnamed_288
Genes (46): IMPA1 GBP2 CGN SMARCA2 TRAF2 CRYM POF1B ACTN2 WASF1 LMNB1 CCL20 EPO METAP1D HMOX1 PLXDC2 TNN FES NUDT15 HIP1 CST7 C1QTNF6 CAMKK1 BDNF ATXN3 EHD3 IL7R IL34 PPIF NFATC1 NEK7 TACC3 EDIL3 CTSC DLL4 MAPT KIF22 PPM1A NEDD4L SCG3 BRD3 MAPK13 FKBP1B TNFRSF10C CEACAM21 LBR LYPD3

Column: mmc1.xlsx-ST8-Unnamed_289
Genes (46): NGFR NUB1 PDCD6 NT5C3A AIF1 WAS TLR2 DGKZ TFF1 PNMA2 SERPINH1 PROK1 FKBP1B AMOT SNCA PPP1R12A BRD3 PDLIM5 PMS1 PDLIM7 MGMT MRI1 APOL1 FES EFNB2 SUSD1 CASP2 GMFG CD8A EPHX2 NRGN AREG PARD3 S100A12 SERPINB9 KAZN CNTN4 IPCEF1 CALCOCO1 FOXO3 CEP170 SNAP25 REN CD2 NPTX1 ST3GAL1

Column: mmc1.xlsx-ST8-Unnamed_290
Genes (45): DAPK2 GCNT1 RBPMS CARHSP1 CCL19 SAMD9L PTN STX6 ASRGL1 FXN NCF2 PPIF CMIP MGMT L3HYPDH HMCN2 PRC1 GYS1 SMS CCS RRM2 CORO6 FOXO3 FXYD5 ZBTB16 RABEPK MAP2 PRKD2 VNN2 MTHFSD FCER1A FRZB PKN3 F2R TDRKH STAT5B APPL2 CPVL FCGR2B LIF AXIN1 SPRED2 TK1 SH2D1A AARSD1

Column: mmc1.xlsx-ST8-Unnamed_291
Genes (47): F12 FCRL5 PNLIPRP1 PPP1R12B TRIM25 ALDH5A1 EPB41L5 EXTL1 BCL2L15 CAMSAP1 OMD CEBPA ST3GAL1 DLG4 TACC3 PPP1R12A ATXN3 PLXDC1 TBCB AFP CEP112 GMFG RRAS DDA1 NID2 PDGFA AKR1B10 PCDH12 APOA1 CDKN2D PCDHB15 CORO6 KRT19 RAB33A CXCL17 COL5A1 ATG4A LBP DNAJC6 LPP CGN HIP1 IL7R IL17D PMVK FKBP1B DOK1

Column: mmc1.xlsx-ST8-Unnamed_292
Genes (48): FXN RBKS CDKN2D SHMT1 S100P EIF5 PDZD2 SMAD1 DLG4 EIF2AK3 MMP3 MED18 FGD3 FKBP7 BRD3 FOXO3 AOC1 ARAF CACNB3 COL28A1 GMPR SUSD4 VSIG10L PRC1 CXCL14 VSIG10 FKBP1B CTSC PSMD9 AK2 MYO9B CPB1 ELAVL4 S100A3 TACSTD2 STX5 KRT5 IL33 ARHGEF10 REPS1 REEP4 SV2A GNLY MGMT DNM1 ARHGAP25 CASP7 NID2

Column: mmc1.xlsx-ST8-Unnamed_293
Genes (47): CST7 HIP1 C2orf69 NTF4 LMNB1 FOXO3 FRMD4B FBP1 SEMA4D IL7R VSIG10L PRC1 KRT5 CST6 AKT2 CXCL3 KLK14 SPESP1 AIF1L BOC LPP RRAS PLA2G2A CALCOCO1 ITM2A PNMA1 CARHSP1 NTRK3 IRAK4 FRZB FLI1 GCNT1 PRRT3 STXBP3 DNM1 CAT CASP1 DOC2B FZD8 OMD BST1 GBP2 GNE HEBP1 CLIC5 EPHX2 PRG2

Column: mmc1.xlsx-ST8-Unnamed_294
Genes (47): TNN RRAS VNN1 PIKFYVE GYS1 SLC39A14 HSD17B3 SERPINB9 DAAM1 NT5C3A KRT14 TMED8 EHD3 ITGB1BP2 TRIM58 SNX5 PSRC1 ECM1 APOB LRRC37A2 CCS DAB2 CCL2 GRIK2 IL32 GBP4 ACOT13 RBP1 C1QA APOL1 LAT PMM2 KRT19 FES PSTPIP2 MGMT CNST SERPINA1 SUSD1 DOK1 CA2 PRKG1 FGF2 RAB27B CDC27 MRI1 MDGA1

Column: mmc1.xlsx-ST8-Unnamed_295
Genes (48): MYOM2 EPHX2 PRC1 LEFTY2 TRAF3 CXCL3 ARHGEF5 PRR4 CGN CD69 CES3 SV2A PCDHB15 MPI CTF1 ITPR1 VSIG10L SPRY2 MGMT IL20RA PPP2R5A CFC1 OMD ELAVL4 DMD EIF2AK2 PRKD2 TNFAIP8 PDGFA LRRN1 PTEN SORD APOA1 MTUS1 AKT2 TK1 DNAJB6 NOTCH3 PRG2 CEP290 MAP2K6 MNDA TBL1X WASF1 PFKFB2 STX5 PDZD2 NCAM1

Column: mmc1.xlsx-ST8-Unnamed_296
Genes (48): ANKRD54 VCAN AK2 PRTFDC1 PLEKHO1 MVK FKBP5 AKT2 SNAP23 PRRT3 PRC1 ACADSB FRMD4B RRAS COL9A1 SAMD9L CHAC2 DENR STXBP3 VWF MNAT1 FMNL1 PPP1R14D DNAJC6 EDNRB DAB2 MAP2 SUSD4 POMC GYS1 RNF43 EIF4E SSH3 LYAR C1QA ANXA4 NDRG1 IL22RA1 SH3BP1 PECR MST1 RANBP1 OSM PPM1A FKBP1B CTRC TRIM5 DMD

Column: mmc1.xlsx-ST8-Unnamed_297
Genes (47): GZMB BOC MAPT TP53I3 INPP5D VCAN CAPS S100P FOXO1 GOPC IL17RA HMOX1 RIGI RBPMS2 CD2 PRUNE2 CPLX2 SELP FOXO3 CXCL1 CRNN CXCL9 NFAT5 STX5 STXBP1 PCDHB15 HPCAL1 HS1BP3 FMR1 GALNT3 LYPD3 FOSB PPM1F CEP152 KIF22 RWDD1 MAPKAPK2 NEDD4L ACYP1 SERPINE1 ATG4A SEMA7A CA2 CAT RCC1 TLR2 SUSD1

Column: mmc1.xlsx-ST8-Unnamed_298
Genes (47): CPXM1 TNFSF14 IL1R1 SMARCA2 CCL13 CDH6 MKI67 LAT COL28A1 GBP4 FBP1 CASP7 ACHE CEND1 COL9A2 VNN2 AK2 HSD17B14 LRRN1 PRTFDC1 PARD3 PDLIM5 TSNAX KITLG IL10RA CHRDL2 PLXNA4 NT5C3A GMFG CD2 DIABLO HCLS1 FZD8 OPHN1 EFNB2 MFAP3L CD69 FGL1 TK1 AKT2 PDLIM7 CST6 CXCL1 MGMT BCL2 IDS MYBPC1

Column: mmc1.xlsx-ST8-Unnamed_299
Genes (47): ANKRD54 PSMD9 DNM1 CCL8 CCL17 CMIP IL10 PLEKHO1 KAZALD1 TSPAN8 PDLIM5 FUCA1 FKBP7 SLIT2 ANXA3 PRKD2 LYN VASH1 LAT2 ELAC1 CCL26 LDLRAP1 GOLGA3 SERPINA1 LIF CA2 GPRC5C MMP9 IL6 SH3BP1 PER3 KRT14 CXCL6 RBPMS STAT5B CAMSAP1 PRC1 SPTLC1 TLR4 MAPT CAT PDP1 DOK2 KRT18 PSRC1 LYAR CRTAC1

Column: mmc1.xlsx-ST8-Unnamed_300
Genes (48): SELP GBP4 SUSD2 DRG2 SKAP2 SORD TPPP3 DNAJC6 CDKN2D RRAS STXBP1 PIKFYVE DNM3 TNN RAB11FIP3 TACC3 VASH1 CPPED1 ITGA6 MNAT1 BTC CA2 NELL2 FLI1 LAG3 PDLIM5 EDIL3 CCND2 FES LIPF SH2B3 FEN1 BNIP2 HPGDS FHIT CD164L2 AKT3 PTK7 CPXM1 SKAP1 SNX2 PRTFDC1 WFDC1 TPM3 EPHX2 RILP MAPKAPK2 SLIRP

Column: mmc1.xlsx-ST8-Unnamed_301
Genes (49): RILP IL20RA MYO6 NPTX2 MYCBP2 GIT1 STX5 MILR1 C7 NFATC1 BGLAP CES3 KIF22 SPINK5 KRT18 GLRX MFAP3L CD3E NFAT5 EDIL3 ANGPT1 SUSD4 BRD3 GALNT3 C1QA IL3RA CLEC11A STK4 GBP2 TSC22D1 IL33 PRR4 SMARCA2 LYAR GOT1 AARSD1 RBPMS RABGAP1L SEMA7A CD300LF UNG GKN1 GYS1 RAB2B CCL28 CPA2 FKBP7 MYL11 AIF1

Column: mmc1.xlsx-ST8-Unnamed_302
Genes (48): LY75 CDKN2D AGR2 HSD17B3 PTK7 CXCL6 CNP NEXN FLI1 MAPT AKT2 REG3A CLEC7A ACTN2 NTF3 IRAK4 PRTFDC1 MME FABP5 TNXB CASP3 COMMD9 KAZN PALLD CALCOCO1 CCL26 CRYZL1 ALDH3A1 TIPE2 CETN3 NCF2 ACHE BOC LAT LYAR TACC3 OPHN1 LYPD3 TJAP1 AREG CXCL3 PSMD9 NCAM1 PKN3 CDHR1 MAPKAPK2 DOC2B MMP9

Column: mmc1.xlsx-ST8-Unnamed_303
Genes (48): MAPKAPK2 CA2 ANXA3 PRUNE2 TLR1 PDLIM5 DNM1 MFAP3L CHM RARRES1 FCGR2B PLCB2 MVK IL1R1 PPP1R12B CGN MANF CCS TNFRSF10C GBP2 MYBPC1 STK4 CNPY4 TLR2 AMOT CYB5A MYOM1 TMEM106A ALDH5A1 FGF20 RAB33A PCDHB15 LAT MYOM2 PDGFB SERPINE2 FCGR3B CLIP2 LILRB5 PTPN9 POMC CXCL14 IDUA CXCL13 ALDH3A1 SMARCA2 CETN3 PDE5A

Column: mmc1.xlsx-ST8-Unnamed_304
Genes (49): EHD3 POF1B LILRB5 PSMD9 MLN ALDH5A1 AGT CHRDL2 FES REG3G NEDD4L AMOTL2 INPP5D CEBPA LTB RBPMS STX1B CASP3 FKBP1B NHERF1 CST7 CA13 CGN MNDA HMOX1 MFAP3L ICA1 SERPINH1 PF4 PKD2 TIPE2 ADAMTSL5 LBR MAP4K5 TBL1X PRR4 PSRC1 S100A3 CDC42BPB PAK4 CSRP3 GRAP2 AK2 PPP1R14A MME GPHA2 GBP2 ZBTB16 MYOM1

Column: mmc1.xlsx-ST8-Unnamed_305
Genes (47): CLSTN2 ATXN3 DBNL RARRES1 ADH4 BTC PRTFDC1 CAPS CHGA INSL5 ART3 MPI CLIP2 STAMBP SEMA6C PFKFB2 RNF43 PSMD9 HSD17B3 S100A14 TEF TMEM106A NEDD4L APRT TST COL9A2 C1QTNF6 SCT SNCA NEK7 STX6 ANGPT2 CEP85 FKBP1B NT5C3A NAGA NMI FBP1 FOXO3 TANK EPHX2 IL5RA AMOT CDKN2D ACE MAPT WFDC1

Column: mmc1.xlsx-ST8-Unnamed_306
Genes (46): VCAM1 NID2 PADI2 ARSB RNF43 NUDT15 FOXO3 C2CD2L IGSF21 COL24A1 PDLIM5 SMPD3 CST1 GYS1 GNLY GIPC3 MDK AKT3 CAT FKBP14 LRG1 FOXO1 RNASE3 TNC SERPINE1 ADAMTSL5 PRKD2 RAB2B CD109 AXIN1 CYB5R2 MYL11 EIF2AK3 TGFB2 DOC2B MAPT COL9A2 CEND1 NT5C3A SNAP23 MSLN TREH SERPINA1 TBC1D5 HIP1 UNC79

Column: mmc1.xlsx-ST8-Unnamed_307
Genes (45): CCL27 CCL24 SLMAP TRAF2 BMP4 SORD HSBP1 PRKD2 FKBP14 FCER1A MAP4K5 CAPG EIF2AK3 VAV3 GBP2 RGS10 RANBP1 PLA2G2A CXCL10 MANF GZMH CASP2 BRSK2 CIT AARSD1 HMCN2 YOD1 VSIG10L ART3 NEB PHACTR2 ST3GAL1 MGMT FUCA1 HPGDS PDLIM5 KRT14 GBP4 TJAP1 TBCC SERPINB9 NPTX2 NCAM1 RBPMS2 S100A14

Column: mmc1.xlsx-ST8-Unnamed_308
Genes (45): IL20RA CDKN2D FXYD5 IL1B LAT2 SH2D1A MDK NT5C3A RBPMS2 SMAD3 KRT14 MAP2K6 PDCD6 IQGAP2 ATG4A MEP1A C1QA C7 PPP1R14A GALNT7 CNTN2 WAS IL3RA ARHGEF5 PODXL2 FCN1 REPS1 VPS37A TLR2 CD2 BCR ACHE RBPMS CARHSP1 BRSK2 SLC39A14 UNG MNDA MTSS1 CAMKK1 ACRBP PRC1 ARHGEF10 FLT3LG IFIT3

Column: mmc1.xlsx-ST8-Unnamed_309
Genes (49): RRAS PLXNB3 ENTPD2 NPTX1 CLEC7A ATXN3 TIE1 ACHE DNM1 CCL27 C1QTNF9 DAPK2 TST CXCL14 ANXA3 ASRGL1 CDH5 RGS10 TPSAB1 CA13 CHAC2 NAGA DOK1 FXN PAG1 GATA3 ITGA6 CXCL17 SV2A APOL1 AIF1L MAP2K6 LYAR PTN CASP1 MITD1 CDKN2D ACOT13 OPLAH SPRR3 MNAT1 PRKD2 ATG4A ARB2A SHMT1 GBP4 CD69 CPVL COL28A1

Column: mmc1.xlsx-ST8-Unnamed_310
Genes (48): CA13 CXCL14 ACY3 LPP F11R OSBPL2 EIF4G3 SLC51B STX5 CD5L GBP2 MYCBP2 AIF1L ANKRD54 COL9A2 HPSE DGKA PADI2 ENDOU CRYZL1 REG3A CAPN3 VSIG2 DAB2 TACSTD2 BACH1 CXCL1 RANBP1 NFAT5 INPPL1 CMIP AKAP12 MYO6 CXCL13 CHAD KRT19 GMFG DNM1 FXN ANXA3 MOCS2 SNX5 CRYBB1 NFX1 LYAR EPHX2 FRMD4B MAPKAPK2

Column: mmc1.xlsx-ST8-Unnamed_311
Genes (47): ALDH5A1 SPAG1 EHD3 ENTPD2 MZT1 LBR INPP5D S100P DNAJC6 PDP1 KEL PALLD EIF2AK3 SLMAP PIK3AP1 ZFYVE19 CDK5RAP3 UNG SAA4 COL9A2 AKT2 KRT19 DECR1 CAMKK1 MFAP3L SERPINA9 DNAJC21 FCGR2A SLA2 SMPD3 HSD17B3 LAG3 OPHN1 GYS1 GBP2 KRT8 HPCAL1 L3HYPDH GMFG MAPK13 NEXN MYO9B PLXDC2 CA2 FAM3D PRUNE2 CORO6

Column: mmc1.xlsx-ST8-Unnamed_312
Genes (46): FOSB TNNI3 COL2A1 EIF2AK3 ACP6 CHRDL2 NOTCH3 MYOM2 KRT14 GGACT TMEM106A CA2 TARBP2 KLRK1 FLI1 PPBP NID2 FGD3 APOL1 PDE5A HSD17B14 EPHX2 NT5C3A ATG4A SERPINA1 EGF SUSD4 PCDHB15 PLXDC1 RAB11FIP3 F11R SCRN1 NGFR LBP IDS SPRY2 SH2B3 PSMD9 PHACTR2 CD200 FOLR2 SLAMF8 PDP1 SIRT2 CD2 AMOTL2

Column: mmc1.xlsx-ST8-Unnamed_313
Genes (48): PRTFDC1 MAP2K6 VSIG10L NEDD4L TRAF2 SERPINH1 SLAMF8 HMOX1 SH2B3 BMP6 PLEKHO1 FABP6 ARB2A DAAM1 DOC2B GPC5 RILPL2 DCTN6 GZMB GMPR MYCBP2 STK4 PSMD1 NPTN MYBPC1 GALNT3 SUGT1 COL28A1 CST6 CD69 SORD FOLR2 SHMT1 ARHGAP25 AK2 RILP GYS1 CLSTN2 SKAP2 ADAMTSL5 ARSB KRT14 SNAP25 APOA1 PRKD2 ECHDC3 ENDOU TSPAN8

Column: mmc1.xlsx-ST8-Unnamed_314
Genes (48): C7 SNX5 HSBP1 CAT CYB5R2 AKT1S1 KRT5 WAS THTPA PCYT2 STX6 STK4 MAP2 PSRC1 IL7R LAT MANF LCP1 STXBP3 DNM1 VASH1 HTRA2 ENSA PRTFDC1 S100A14 CXCL10 TPSD1 PCDHB15 CTSC FKBP7 CORO6 PTH1R FMNL1 ALDH3A1 GNE CASP3 CXCL3 NT5C3A NFAT5 PPP2R5A PDZD2 LMNB1 ANXA4 RBP7 SMARCA2 RANBP1 MAP2K6 CSF2RA

Column: mmc1.xlsx-ST8-Unnamed_315
Genes (47): EHD3 CD2 NFAT5 RBKS PRKD2 TIE1 SMTN PRRT3 WFIKKN1 TXNRD1 UNG SERPINB8 CPXM1 MYL11 CXCL1 LYPD3 PPP1R14D NTRK3 MNDA PAG1 ITGA11 CLGN M6PR L3HYPDH HMOX1 EDIL3 STK24 F12 AK2 RIGI PECR ARTN CLIP2 LILRB5 SEMA4D AK1 SH2B3 CDH5 CASP3 ASRGL1 GBP4 GALNT3 MAPT UNC79 FGD3 HMCN2 KIF22

Column: mmc1.xlsx-ST8-Unnamed_316
Genes (46): TRAF3 VCAM1 PPM1A PRUNE2 PARD3 CD1C NAGA LY75 CD69 MYOM1 IL20RA LYN SNX5 COL5A1 KAZN LTB RPE LBR ATG4A RANBP1 APOBR CCL13 PDCD6 NCAM1 APOB OPHN1 NFKB1 ARHGEF10 GFRA3 CDC27 NUDT2 CRYBB1 FEN1 APRT CHL1 PDLIM5 STX1B IL7R CAPN3 STK4 KHK MFAP5 GPRC5C EPHX2 TK1 FABP1

Column: mmc1.xlsx-ST8-Unnamed_317
Genes (48): PPM1A TPM3 S100P CASP1 DNAJB6 FKBP7 CLIP2 CMIP PLCB2 SDCCAG8 CLGN MPI MZB1 GYS1 NFATC1 PLXNB3 RBPMS CLIC5 CAT CHRDL2 CASP3 LRRN1 STAT5B RABEPK PLA2G4A MET NEB FCGR2A SERPINE2 CORO1A OTUD6B ADAMTSL5 PDP1 CRYZL1 TEF CHAD EXTL1 CRTAC1 COL9A2 VCAN MED18 HSD17B14 SEMA7A SNAP25 LYAR CDKN2D CXCL5 TP53I3

Column: mmc1.xlsx-ST8-Unnamed_318
Genes (49): CASP10 BOC CHGA FLI1 NPTX2 SPP1 SMPD3 UNG MAPKAPK2 SH2B3 PCDHB15 CST5 FUT8 REEP4 TLR4 INPPL1 SMS ANXA11 PPP1R12B CXCL14 CDKN2D GMPR CES3 DNAJC6 SDK2 AK2 ITGB7 CDH3 TACC3 REPS1 WFDC12 DNM1 PKN3 SH3BP1 EPB41L5 CYB5R2 EIF2AK3 TMED8 PLXDC1 NGF ACP6 PPP1R9B CHL1 AKT3 RASSF2 CPXM1 ICA1 MFAP5 MAP4K5

Column: mmc1.xlsx-ST8-Unnamed_319
Genes (49): CLIP2 FBN2 GBP2 CLEC4C GOLGA3 CES3 OLR1 NMI FKBP7 S100A3 GNE TNNI3 CD276 GLRX WFIKKN2 INPP5D CDH6 RGS10 ARID4B CST6 VTCN1 LTB C1GALT1C1 MFAP3L CRYZL1 ANXA3 MZB1 STK4 MST1 TNFSF12 TBCB KRT14 EPHX2 GBP4 SPRY2 HMCN2 RAB33A WFDC1 MTSS1 TOR1AIP1 TGFBR1 TRAF3 PSRC1 WIF1 MYL3 AAMDC DNER SPAG1 AK2

Column: mmc1.xlsx-ST8-Unnamed_320
Genes (48): CTSC SUGT1 KRT18 S100A4 RPE CES1 CDH3 DCTN6 CASP3 SMAD3 IL18 DNM1 IL20RA RTN4IP1 NT5C3A FLT3LG PSMD9 MYL11 MMP3 MYL3 APRT NFAT5 BRD3 GALNT3 NGFR BIRC2 TXNDC9 LY75 CSF2RA COL5A1 TRAF2 NEXN GYS1 FBP1 MPI CIT CEACAM21 CTF1 GBP2 MYOM1 CA3 PBLD HSD17B14 CCL17 NAGA TST TRIM21 WASF1

Column: mmc1.xlsx-ST8-Unnamed_321
Genes (48): CASP2 CPA2 ECHDC3 PRRT3 USP25 ANXA4 PLXNB3 BABAM1 IL6 DNER NFE2 ASRGL1 PTH1R CCL19 HSD17B3 CD22 ENOX2 POF1B PRSS53 GCC1 EPHX2 RNF43 STXBP1 RILPL2 IL33R SDCCAG8 STX1B CST1 PRKD2 CHL1 TPPP3 NCAM1 CAT ACE OPHN1 MANF LYPD3 PCSK7 PLA2G4A LYAR DOC2B FCRL3 FOXO1 DUT VCAM1 PLEKHO1 FGR CCS

Column: mmc1.xlsx-ST8-Unnamed_322
Genes (49): CCND2 MAPKAPK2 DLG4 LAT AOC3 BID MANF RIGI CLIP2 PDP1 APOBR TRAF2 TMEM106A RETN PCDHB15 CIT EDNRB TEF CGN KRT5 TMED8 CD209 EIF2AK3 CST5 KITLG CCL20 TFF1 AIFM1 EVI5 VNN1 FZD8 GLRX MNDA HSBP1 FXYD5 CXCL13 PSIP1 HS1BP3 ATG4A TNNI3 TK1 CAPN3 FABP9 NEDD4L AKR1B10 WFIKKN2 SERPINB1 EPB41L5 CDCP1

Column: mmc1.xlsx-ST8-Unnamed_323
Genes (48): CD84 NEB TGFB2 CA3 CPA2 TNFSF11 FKBP1B SLITRK2 CHI3L1 ADAMTSL5 HRC AAMDC IL32 MPI MFAP3L GBP4 GMPR DYNLT3 GOPC BGLAP MAP4K5 IL7 RSPO1 NPTX2 NUDT2 PRKD2 DNAJC9 CPA4 LAT2 LPCAT2 SEMA4D MNDA PRSS22 FEN1 LBR AK2 PIKFYVE LY75 CLEC11A ITM2A DNM1 PCDHB15 LPP WAS WASF1 SPOCK1 TDRKH SH2B3

Column: mmc1.xlsx-ST8-Unnamed_324
Genes (48): MTSS1 IGSF21 IL20RA C19orf12 OSM PDIA5 PPP1R14A TCN1 STK4 PHACTR2 VPS53 LAG3 PSMD9 PPM1A KLRK1 DRG2 C2orf69 FOXO3 IL4R CASP10 PDCD6 PAK4 ARL13B RANBP1 EHD3 CASP7 DMD PKN3 IL32 RARRES1 GCHFR SAMD9L BIRC2 BIN2 PPP1R12A GNE ASRGL1 GBA1 DPP6 SERPINE2 CD209 OSBPL2 KRT14 APRT SMS HCLS1 ACHE ECHDC3

Column: mmc1.xlsx-ST8-Unnamed_325
Genes (47): NAGA EXTL1 KRT5 TST RABEPK OSM CEP170 PTK7 SNCA TPSAB1 CXCL5 DOC2B FCN2 STXBP1 HIP1 CASP8 NTF3 M6PR STX7 SEMA7A CAT ANXA3 RBP2 AGT CCL26 OLR1 COL9A1 GMPR EBAG9 EPHX2 HS1BP3 SKAP2 AKT3 LYAR SNX15 MYBPC1 IL17D CASP3 PRSS22 MAP2K6 CHAD FKBP14 RAB33A UNG SKAP1 C7 REPS1

Column: mmc1.xlsx-ST8-Unnamed_326
Genes (49): EIF2AK2 PSRC1 MANF TNC MGMT NFKBIE PIBF1 EDNRB ARAF COL9A2 CUZD1 PCYT2 AIF1 CYB5R2 ANGPT1 PTN EPB41L5 S100A14 C1GALT1C1 GIMAP8 AK2 TMEM106A GMPR SELPLG CLIP2 CPLX2 TNFSF14 APPL2 RGS10 CETN3 CX3CL1 M6PR SPP1 CST7 PDGFB PLA2G4A MNAT1 TACSTD2 FRZB OMD DUT CRYZL1 DNAJC9 EIF2AK3 PRSS27 GYS1 MAPKAPK2 SEMA4D PRUNE2

Column: mmc1.xlsx-ST8-Unnamed_327
Genes (48): WFDC1 MET CD8A TNXB SPINK5 RABEP1 MNDA PLA2G2A VAMP8 TIE1 M6PR TNNI3 CST7 EIF4E GOPC METAP1D MVK APRT BRSK2 PMM2 RCOR1 EGFLAM TMED8 GBP4 SLIT2 ITGA2 CNST MAP4K5 CIT EIF2AK3 CORO1A ADAMTSL5 CCL27 DNM1 REG3A PCDHB15 DMD PMVK PDGFA NPTX2 NFAT5 BAX ITM2A FES PPP1R14A MFAP3L GBP1 NCAM1

Column: mmc1.xlsx-ST8-Unnamed_328
Genes (46): VCAM1 CTF1 CRYM WASF1 YOD1 EHD3 CASP10 TMEM106A PKD2 FOSB TDRKH CDCP1 KRT14 FES PTPRH TST CCL20 NGF YTHDF3 ANXA3 PRC1 TLR1 AK2 IL20RA PDIA5 HMCN2 MRPL46 HPSE WAS HPGDS BAIAP2 PFKFB2 MAN2B2 TP53I3 ARSB RRM2B PSMD9 REEP4 PTPRZ1 CPA2 FOLR2 CAMSAP1 MTSS1 EPB41L5 PDP1 SPINK4

Column: mmc1.xlsx-ST8-Unnamed_329
Genes (48): DNAJB14 FABP9 RILP PFKFB2 SIGLEC9 SLC27A4 GBP4 CD84 TPSAB1 ADAMTSL5 MKI67 DNAJC21 KRT8 BOLA1 MAP2K6 ALDH5A1 FCN2 GYS1 NFAT5 CA13 DOC2B ADH4 ASRGL1 RRM2 COL5A1 FOXO1 LYAR MAP2 PTN DGKZ APRT RRAS SHMT1 CASP9 IL34 PDLIM7 DFFA INPP5D STX7 NAGA SH2B3 ARL13B LTBP2 LCP1 CPQ SNAP23 BIN2 DAPK2

Column: mmc1.xlsx-ST8-Unnamed_330
Genes (46): PLXNB3 AKAP12 STK4 NOS2 CHI3L1 GGACT IL33 PTK7 TBCC NEDD9 C19orf12 MANF GFRA3 HSBP1 SSH3 TIMP3 REG3A S100A14 CX3CL1 ARHGAP25 PLA2G4A AGT SPAG1 SNAP23 IL20RA EXTL1 APPL2 OPHN1 IL19 CLSTN2 MNAT1 MILR1 KITLG PDIA5 IL7 BACH1 COL9A2 ENPP2 NIT1 FGF20 GTPBP2 NOTCH3 MAPKAPK2 RBP7 ACOT13 CAT

Column: mmc1.xlsx-ST8-Unnamed_331
Genes (47): ACY3 MYCBP2 CCER2 SMPD3 ZBTB16 ICA1 TSNAX PPP1R14A TLR2 SYTL4 CHAD STK24 BAX GIMAP7 LYAR OSBPL2 CLIP2 AKT2 CSF2RB GNLY CLSTN2 SORD PADI2 IRAK4 MAPK13 IL33R GMPR LYPD3 TIE1 CD109 CEP170 MFAP3L EIF2AK3 CD200 SLAMF8 NFAT5 PPBP PDLIM7 MNDA PTPRZ1 PDP1 LHPP NFKBIE EPB41L5 SMAD3 MFAP5 IGSF21

Column: mmc1.xlsx-ST8-Unnamed_332
Genes (46): SKAP2 PCSK7 TPSAB1 PBLD PRR4 PPM1A GIMAP8 PDP1 ITGAL SERPINB9 BAX SH2B3 VCAN GBP4 MDK WAS APPL2 SDC1 PCDHB15 NMI ZBTB16 C7 VASH1 TARBP2 CD22 PTPN9 NEXN GNE VCAM1 MMP8 ACTN2 CNTN4 GMFG LY96 TNXB KRT14 CSF2RA CORO6 PSMD9 BRAP LMNB1 CLIC5 HSD17B14 S100A12 LEO1 GIPC3

Column: mmc1.xlsx-ST8-Unnamed_333
Genes (47): CASP9 KRT8 PRTFDC1 NTRK3 CAMSAP1 MAP4K5 IL33 BPIFB2 BAX PRSS27 ASRGL1 IL20RA ANGPT1 CETN2 NFAT5 M6PR FCGR2A TLR4 NEDD9 CDHR1 TBL1X PRUNE2 COPB2 MYOC DOC2B GLRX CNPY4 PTH1R NRGN CRNN STK4 ECHDC3 HMGCL PODXL2 STX1B SH2D1A DCTN6 CUZD1 ALDH2 SYT1 PKD2 PDGFA TST SCRN1 LIF CAT OMD

Column: mmc1.xlsx-ST8-Unnamed_334
Genes (46): LYAR CD86 IGSF9 SPRR3 CHI3L1 IL33 CA13 CXCL11 GMFG KRT5 CASP3 CORO1A WASF1 GCNT1 LY75 SERPINA1 XRCC4 FKBP14 MANF SPINK6 KAZN IQGAP2 INPP1 PMS1 OPHN1 SMARCA2 NID2 CASP9 PAG1 SLC51B CASP10 REEP4 TEK DNM3 APOBR YES1 HPSE IDO1 RCOR1 PAK4 GMPR TRIM26 FZD8 EPB41L5 DOC2B IRAK4

Column: mmc1.xlsx-ST8-Unnamed_335
Genes (48): IGSF21 F11R APOA1 CRYM DFFA TRIM5 CCL8 CEACAM6 PDLIM5 LIF BIN2 CHL1 USO1 HPSE PPP1R2 COL9A2 AXIN1 SORD MNDA PPIF ADAMTSL4 PPM1F SEMA4D IL4R TACSTD2 IPCEF1 FUT8 PDGFA PRKG1 STXBP1 SLAMF7 ENSA IQGAP2 MAPKAPK2 PDP1 CD209 MYL3 IRAK4 ICAM2 BCR GBP4 SMPD3 CRKL VSIG10L GNE PHYKPL PDZD2 NCF2

Column: mmc1.xlsx-ST8-Unnamed_336
Genes (47): ZHX2 LBR CELA3A PECR ENOX2 M6PR BNIP2 DMD DGKZ MFAP3L NID2 SPOCK1 SEMA7A APOA1 SNCA FGF2 PLCB2 NUDT16 IL34 IL33 SERPINB8 GOPC LILRB2 LYAR RBPMS TNFAIP8 RGCC LRG1 WAS NCK2 TBL1X PPM1A VCAN SH2B3 CCL19 PPP1R12A L3HYPDH IL17D AKR1B10 USP8 WFIKKN1 EIF2AK3 ITGB7 ITGB6 CLIP2 CTSC S100A14

Column: mmc1.xlsx-ST8-Unnamed_337
Genes (47): SPAG1 CAPS MAP4K5 SLIRP CLC OLFM4 FRZB GOLGA3 ARHGAP25 PRKG1 TNC SERPINE2 FES VMO1 FABP1 POMC ASRGL1 PPP1R12B PCDH7 FGF20 CYB5R2 CTSF NPTXR CXCL3 NELL2 TRIM26 ITGB6 RNASEH2A STK4 SMAD3 C7 KRT14 RAB27B MANF IRAK4 ITGAL CEP112 COL9A2 MFAP5 MFAP3L PRRT3 DPP6 PSMD9 CSF2RA FADD PLA2G2A WASF1

Column: mmc1.xlsx-ST8-Unnamed_338
Genes (48): PDGFA FAM13A RCC1 PIKFYVE IL22RA1 EIF2AK3 KEL CCER2 FDX1 GMPR PTPN9 TK1 CLEC4C APOC1 VAMP8 CAPG ICA1 CASP3 TRIM5 TJAP1 MAP4K5 TRIM26 CSF2RB MANF CDH3 MTSS1 PTPRK VSIG10L ENDOU TANK TNFAIP8 DLG4 STAMBP FOLR1 BIN2 EREG MAP2K6 WFDC1 DTD1 VCAM1 MNDA PDIA5 AARSD1 FCGR3B SPINK5 BAIAP2 CHRDL2 NCK2

Column: mmc1.xlsx-ST8-Unnamed_339
Genes (48): AKT3 BOLA1 DPEP2 TBL1X MNDA CSF2RB CCL8 CDCP1 CX3CL1 APOH PDLIM7 FUCA1 PODXL2 TREML1 CAPS NMI KRT14 FGR TRIM5 CHL1 NUDT2 EDNRB GBP1 GNE HMOX1 MAP2 PTEN NTRK3 PTPRH MTSS1 GP6 WWP2 MNAT1 FGF2 AIFM1 TBC1D5 C1QA NAGA SCARF1 RGMA DNER PTPN9 CSF2RA TLR2 OPLAH IMPACT VSTM2L CDKN2D

Column: mmc1.xlsx-ST8-Unnamed_340
Genes (44): TRIM26 BID GSTA1 CRTAC1 RAPGEF2 RILPL2 PPM1A CEND1 IL33R NRGN SHMT1 CXCL14 NTRK3 APOC1 FCGR3B SPRR3 BAX NFAT5 M6PR SLIT2 TRIM21 HRC ATG16L1 PLA2G4A IFIT3 ZBTB16 HLA-DRA HSD17B14 FAM171B IL5RA IL18 AZU1 CLIP2 GOPC TFF3 HMCN2 GFRA3 TBL1X EIF4G3 LPCAT2 C1GALT1C1 RABGAP1L SH3BP1 NPTXR

Column: mmc1.xlsx-ST8-Unnamed_341
Genes (48): MST1 SERPINB1 DAPK2 SMS SEMA4C PDIA5 CPXM1 RPE HMOX1 SFTPA2 TRIM5 STXBP1 DGKA TOR1AIP1 CEACAM3 SH2B3 DGCR6 LTBP2 KRT18 CD300LF IL2RG IL33 ENO3 YES1 SMPD3 GMFG PDP1 RARRES1 CEBPA PROK1 CA13 S100P CRTAC1 KRT8 GALNT7 MGLL CPPED1 STXBP3 GBP2 CD2 CASP2 TRIM26 FUCA1 TACSTD2 MAP4K5 WFDC1 CD22 APOBR

Column: mmc1.xlsx-ST8-Unnamed_342
Genes (47): OXCT1 PPM1F NDRG1 ENTPD5 RNASE3 IRAK4 CSF3 COL9A2 IL2RG MCTS1 CXCL17 LRG1 FXYD5 CMIP SH2B3 IMPA1 CA12 SDCCAG8 CD86 ACE USP8 AKAP12 CD36 AGT STK4 TNNI3 MILR1 FLT3LG AAMDC SMPD3 MTSS1 TBCB GLRX SLC39A14 PTK7 CHM CST6 PRKAR2A TST FUT8 NID2 AXIN1 PDLIM7 BACH1 DPP6 TRIM5 PVR

Column: mmc1.xlsx-ST8-Unnamed_343
Genes (46): SPAG1 MTDH EIF2AK3 SNX5 NXPH3 PLA2G2A ARHGEF12 STX7 ITGA6 CEP152 ICAM2 KAZALD1 EP300 IL33R FES MB CEP170 DGKA DNAJC6 TMED8 SV2A CASP3 VNN1 PTPRS TNNI3 PAFAH2 PDGFB CCND2 SATB1 CNTN4 NAGA PIBF1 NUDT16 CEP112 STK4 FCRL2 WAS USP8 NOS3 PRKD2 ART3 LY75 PNMA1 POF1B MDGA1 PRKG1

Column: mmc1.xlsx-ST8-Unnamed_344
Genes (48): PALLD SAXO6 LAG3 ASRGL1 RANBP1 SIGLEC6 LY75 AMN GALNT2 MYO9B LY96 CEND1 DPP6 TNFSF12 RAB27B DKK1 CAMKK1 CORO6 RAB2B PMS1 SYTL4 SCRN1 PPP1R14A TIMP4 MDK PLA2G4A SLITRK2 COL9A2 CASP3 ARFIP1 BAX TBL1X MAX CAMLG NFE2 TRAF2 ACADSB KLRK1 KRT14 TNFAIP8 PKD2 F2R AOC3 DLG4 FLI1 PLXNA4 TFF3 CHL1

Column: mmc1.xlsx-ST8-Unnamed_345
Genes (47): CHI3L1 DYNLT3 TNNI3 FGD3 MYBPC1 CLEC1B ARHGEF5 CACNB3 PRSS22 TTF2 WAS CRTAM GPRC5C ITPR1 CAPS VSIG10L AMN ACTN2 HSD17B14 CEP85 TRIM26 SNAP25 GNE SBSN IL15 PDGFRA ENDOU SAXO6 GP6 EREG TPM3 BRAP PDE5A PRSS27 WASF1 RGCC ASPSCR1 SNAP23 MNAT1 CLIP2 PALLD MMP3 GALNT3 CCL24 GRP EIF2AK3 FUCA1

Column: mmc1.xlsx-ST8-Unnamed_346
Genes (46): FGR MMP9 SDC1 PAFAH2 FRZB ITM2A CCL11 NAGA NIT1 MAP4K5 GFRA3 TRIM5 LDLRAP1 PAK4 IGSF21 LZTFL1 SELPLG SUSD5 MED18 TBCC CD2 TRAF2 TGFBR3 IL2RG BIN2 HLA-DRA PSRC1 CACYBP DNM3 CPA2 M6PR NACC1 GBP1 SERPINE1 NFAT5 SERPINE2 UNG IRAK4 DTD1 SERPINH1 MYO6 KRT5 PDE5A DAB2 ASRGL1 CXCL3

Column: mmc1.xlsx-ST8-Unnamed_347
Genes (48): CHAC2 TOR1AIP1 MSRA OPHN1 S100P TMPRSS15 LRRC37A2 SYTL4 MTSS1 USP8 ALDH5A1 WASF1 FCGR3B CD36 BCL2 FCN1 PLA2G4A NCK2 RCOR1 CD69 SERPINI1 REG1B PDE5A MGLL SERPINH1 AP1G2 STAMBP NHERF1 TBC1D23 CASP8 WAS ITGA2 GALNT7 DECR1 CAPN3 TJAP1 ITGA6 MAP2K1 IL4R SLAMF7 IL17D KRT14 TEK MTHFSD CLPP IL7 FUCA1 LILRB5

Column: mmc1.xlsx-ST8-Unnamed_348
Genes (47): PALLD HMGCL RASSF2 OMD LYN TIPE2 NAGA ACTN2 SH2B3 TBC1D23 TRIM25 MAP2K6 SERPINH1 LMNB1 CRYZL1 GMPR SEMA7A EIF4E AGR3 REG1A DNAJC6 AKT3 OXCT1 DUT PDGFA PRKG1 AOC3 STK4 TIMP4 SNCA SLC39A14 LTB PLXNB3 ZFYVE19 SLC51B IFIT3 ASRGL1 SIGLEC6 SLIT2 ITGAL ZBTB16 BAIAP2 ACAN BIN2 CAPS PRKAB1 ICAM2

Column: mmc1.xlsx-ST8-Unnamed_349
Genes (48): UNC79 CD84 SV2A ADAMTSL4 MRPL46 PDE5A ZBP1 CTSH CASP3 EDNRB ATXN3 CAPN3 CD69 RNF43 PAK4 IL34 TRAF2 NTF3 CEND1 OPHN1 MANSC1 GNE MAMDC4 VSIG2 SEMA3G IL2RG PDGFB SNAP25 CDC27 BCL2L15 VAMP8 PMM2 LEP FCGR2A FOSB PLA2G4A CIT CAPG FKBP7 STK4 PTPN9 DYNLT3 LTBP2 DNM1 STX6 CES1 GPRC5C TRIM25

Column: mmc1.xlsx-ST8-Unnamed_350
Genes (48): GSTA1 SLC51B CPA2 PLXDC1 IQGAP2 NXPH3 TRIM26 PDCD1LG2 PADI4 VAV3 NELL2 CDHR2 FCER1A LBP ADAM23 PODXL2 CMIP ARFIP1 PDGFB CLIP2 SDK2 CCL20 SPAG1 REEP4 DNM3 EHD3 EXTL1 LIF PDP1 FLI1 WAS UNC79 C19orf12 EHBP1 PPP1R14A TRIM25 VSTM2L SNCA GBP1 TIMP3 CASP3 JAM3 RAB11FIP3 SERPINH1 ITGA6 GOPC FUCA1 CPPED1

Column: mmc1.xlsx-ST8-Unnamed_351
Genes (48): MMP9 VAV3 RRM2 GIPC3 RILP HSD17B14 VPS4B HMCN2 KLK10 TBC1D23 GALNT3 VASH1 ARHGAP25 PAFAH2 ASRGL1 IL4R ENTPD2 ENO2 TRIM5 OLFM4 AGR3 CHAD VAMP8 WFIKKN2 GMPR ACY1 TACSTD2 C2orf69 YOD1 MAX SPINK5 CHL1 APOA1 PDIA5 RPE PPP1R14A CPVL VEGFC KRT18 ARHGEF10 PDGFB SMPD3 PCDH7 MZT1 ITGA6 GYS1 RRM2B STK24

Column: mmc1.xlsx-ST8-Unnamed_352
Genes (46): NBN APOM ECHDC3 FKBP7 PTK7 NID1 TRIM25 PDIA5 MAP4K5 LRG1 TPSAB1 BCL2L15 ACRBP SYTL4 CLIP2 HSBP1 PDLIM7 DCTD VSTM2L ARHGEF10 CASP1 TSC22D1 CEP85 AKT1S1 VCAN SPINT2 LAT CRTAM CDCP1 TNNI3 PDGFRA VWF MAN2B2 CAPN3 GIMAP8 USP8 SERPINB8 VSIG10L DRG2 VPS4B SAXO6 SDCCAG8 FDX1 PLXDC2 CD276 GNE
